Paper: PMC10329400
Source: Rummagene, which extracts columns of genes from supplementary tables. Genes are given as human symbols even where the study used another organism, and not in the table's order.

Column: v1.xml-Table_1-Target_protein
Genes (9): MITF, FOXO1, MAP1LC3B, AKT1, APOE, CXCR5, TJP1, RPE65, CXCL13
